Paper: PMC6878914
Source: Rummagene, which extracts columns of genes from supplementary tables. Genes are given as human symbols even where the study used another organism, and not in the table's order.

Column: BMRI2019-3869825.nxml--Ensembl_ID; BMRI2019-3869825.nxml--Gene_symbol
Caption: the flavoprotein signature in the prognostic model was 0.76 for survival status (Figure 1(c), **Table 3**  Identities of flavoproteins and their interacting proteins in the prognostic expression signature and their univariate Cox association with prognosisGPD2PYROXD2CTTNGGHSRCSYNJ2BP
Genes (6): PYROXD2 GGH SRC SYNJ2BP CTTN GPD2
